Source: Rummagene, which extracts columns of genes from supplementary tables. Genes are given as human symbols even where the study used another organism, and not in the table's order.

Genes (5): GAPDH S100A9 GPX2 TLR2 S100A8
Column: nutrients-17-01803.nxml-Table_1-zGene

Paper: PMC12157163
